Gene lists read by software from the paper's tables and supplementary files (Rummagene). Names were converted to human gene symbols, whatever the organism studied; row order is not kept.

Genes (22): C1QA, C1QB, C3AR1, CCL4, CD14, CD36, CLEC5A, CRTAM, CSF1R, CX3CR1, CYBB, FPR3, GPR65, HCLS1, IL10RA, IL1B, LYZ, PLA2G7, PLEK, TGFBI, TYROBP, VSIG4
Column: Table4.XLSX-Sheet_1-Validation_of_the_differential_expression_of_macrophage_specific_potential_in_the_external_dataset
Caption: Click here for additional data file

Genes (827): ABCA8, ABCB4, ABCC3, ABCD1, ABHD3, ABLIM1, ACTA2, ACTN1, ADAMDEC1, ADAMTS16, ADAMTS2, ADAMTS3, ADAMTSL3, ADAP2, ADGRD1, ADGRE1, ADGRE2, ADGRG2, ADH1B, ADORA2B, ADORA3, ADRA2A, AEBP1, AGR2, ALAS2, ALDH1A3, ALOX12, ALOX5, ANGPTL2, ANKMY2, ANKRD35, ANKS1B, ANO5, ANXA3, AOAH, AOC3, AP1AR, APBB1IP, APCDD1, APOBEC3A, APOC1, APPL2, ARFIP2, ARHGAP15, ARHGAP21, ARHGAP30, ARHGAP9, ARPC1B, ARRB2, ARSK, ASB3, ASB9, ASPN, ATP7B, AXL, B3GLCT, BACE2, BASP1, BAZ2B, BBS12, BCAT1, BCL2A1, BCLAF3, BEX4, BID, BIN2, BLNK, BMP7, BST1, BTK, C12orf56, C16orf54, C19orf33, C19orf81, C1D, C1QA, C1QB, C1QC, C1R, C1orf162, C1orf21, C1orf226, C3, C3AR1, C3orf80, C5AR1, C7, CA11, CABLES1, CACNA1S, CACNA2D3, CALHM6, CAPG, CAPN6, CARF, CASD1, CASP1, CAVIN3, CBR3, CCDC146, CCDC148, CCDC3, CCDC60, CCDC68, CCDC89, CCDC91, CCDC9B, CCL11, CCL19, CCL21, CCL24, CCL4, CCL8, CCND2, CCNT1, CCR1, CCR5, CD14, CD163, CD163L1, CD180, CD1B, CD1C, CD1D, CD2, CD200, CD24, CD300A, CD300LF, CD33, CD36, CD37, CD3D, CD3G, CD44, CD48, CD52, CD53, CD5L, CD79B, CD84, CD86, CD8A, CDC20, CDCA7L, CDH11, CDH17, CDH3, CENPL, CENPW, CFAP418, CFB, CFD, CFH, CFP, CHAMP1, CHGA, CHST15, CITED2, CKLF, CLC, CLEC10A, CLEC12A, CLEC4A, CLEC5A, CLEC7A, CLIC3, CLK1, CLK4, CLU, CMTM7, CNN1, CNTN4, COL10A1, COL11A1, COL14A1, COL16A1, COL1A1, COL1A2, COL5A1, COL6A2, COL6A3, COMP, COPE, CORO1A, CORO1C, COTL1, COXFA4L3, CPA3, CPE, CPEB4, CPNE5, CPVL, CPXM1, CRISPLD1, CRLF1, CRTAM, CSF1R, CSF2RB, CST6, CSTA, CSTB, CTHRC1, CTSS, CTSV, CTTNBP2, CX3CR1, CXCL6, CXCR4, CYBB, CYP39A1, CYP4B1, DACH1, DACT1, DAPL1, DBP, DCAF12L2, DDIT4L, DDX39A, DENND2D, DHCR24, DHRS2, DIRAS2, DLG2, DNAAF2, DNAAF4, DNM1, DOCK11, DOCK2, DOK2, DPP3, DPPA2, DSP, DYNLT2B, EBI3, ECRG4, EFHD2, EFL1, EHBP1L1, EIF4EBP1, EMG1, EMILIN1, EMILIN2, EMP3, ENOX1, EOMES, EPB41L5, EPHA4, EPHA7, ERFE, EVI2A, EVI2B, EXPH5, EZR, FAAH2, FAM149B1, FAM43A, FAP, FBLIM1, FBLN5, FBXL14, FBXL7, FCER1A, FCER1G, FCGR2B, FCN1, FCN3, FEM1A, FGD2, FGF9, FGR, FIGNL1, FLT3, FMN2, FMOD, FN1, FNDC1, FOLR2, FOXA3, FOXD1, FOXS1, FPR3, FRMD3, FSTL3, FTCDNL1, FXYD5, FYB1, GABRA2, GABRP, GAL3ST4, GALNT16, GAPT, GAS7, GBP5, GCNT4, GFRA1, GGT5, GGTA1, GKAP1, GLDN, GLIPR1, GLIPR2, GMPR, GNA15, GNAZ, GNPDA2, GOLM1, GPC5, GPI, GPR171, GPR18, GPR183, GPR34, GPR65, GPR84, GPRASP1, GSTM5, GXYLT2, GYPC, GZMK, HAUS3, HAVCR2, HBD, HCK, HCLS1, HCST, HDIP1, HEATR3, HES4, HIRA, HIVEP1, HK3, HLA-DOB, HMCN1, HNRNPCL1, HOXA5, HPGDS, HPSE, HSDL2, IFI30, IGF1, IGFBP2, IGFBP3, IGFBP6, IGFLR1, IGSF21, IGSF6, IGSF9B, IL10RA, IL12RB1, IL1B, IL1RN, IL2RG, IL32, IL33, IL4I1, IL7R, IMPDH2, INSL4, INTS2, IRAK1, IRF8, ISG20, ISLR, ITGA4, ITGA7, ITGAL, ITGAM, ITGAX, ITGB2, JAML, JCHAIN, JMJD7, KAT2A, KBTBD11, KCNH2, KCNJ8, KCTD3, KDM6A, KLHDC9, KLHL12, KLHL13, KPNA3, KRT17, KRT19, KRT7, KRT80, L3MBTL3, LAGE3, LAIR1, LAIR2, LAMB3, LAMC3, LAMP3, LAMP5, LAPTM5, LAYN, LCK, LCP1, LCP2, LIAT1, LILRA1, LILRA2, LILRB1, LILRB2, LILRB3, LILRB4, LIN52, LIN54, LIPA, LIPG, LMBRD2, LPAR1, LPCAT1, LPXN, LRP12, LRRC25, LSP1, LST1, LTB, LTBP2, LUM, LY6G5C, LY86, LY96, LYN, LYPD1, LYSET, LYVE1, LYZ, MAEL, MAGI2, MAN2B1, MARCKS, MARCO, MARK4, MATCAP2, MBD5, MCEMP1, MCTP1, MED30, MEST, METRNL, MFAP2, MFAP4, MFGE8, MGAT4C, MGME1, MIB1, MICAL1, MICB, MILR1, MMP1, MMP10, MMP12, MMP2, MMP7, MMP9, MNDA, MOXD1, MPEG1, MRC1, MREG, MRPL23, MS4A4A, MS4A6A, MS4A7, MSH2, MSL1, MSL2, MSLN, MTHFD2L, MUC1, MVP, MXRA5, MYD88, MYL3, MYO1F, MYO1G, MYO5C, MYRIP, NAALAD2, NAGLU, NAGPA, NCF2, NCF4, NCKAP1L, NCKAP5, NEBL, NEFH, NEFL, NEK4, NEURL3, NEXMIF, NFXL1, NLK, NLRC5, NLRP2, NMRK1, NNMT, NOD2, NOPCHAP1, NPAS3, NR1D2, NR3C2, NRG3, NRIP1, NTM, NUP54, OGN, OLFML2A, OLFML3, OLR1, OPCML, OR51E2, OVGP1, OXTR, P2RX5, P2RY13, P2RY14, PAG1, PAK3, PAPPA2, PAPSS1, PARM1, PBX3, PC, PCDHB12, PCF11, PCOLCE, PF4, PHETA2, PHLDA2, PID1, PIGF, PIK3AP1, PIK3CG, PILRA, PKP4, PLA2G7, PLAC8, PLAGL1, PLAUR, PLCG2, PLCXD3, PLEK, PLEKHG4, PLEKHH2, PLVAP, PLXDC1, PM20D2, POLI, POLR1G, PPBP, PPCDC, PPFIA4, PPFIBP2, PPIF, PPP1R9A, PPP4R2, PRAM1, PRELP, PRIMPOL, PRKAR2B, PRKD1, PRKG2, PRKRA, PROM1, PRR5L, PRRT3, PRRX1, PRSS16, PRSS23, PSMB10, PSTPIP2, PTGS2, PTPN20, PTPN6, PTPRC, PTPRE, PVRIG, PYCARD, PYROXD1, QTGAL, RAB33B, RABGAP1L, RAC2, RAP1GAP2, RARRES1, RASGRP1, RASGRP2, RASSF2, RBL2, RESF1, RGMA, RGS18, RGS19, RHEX, RHOG, RNASE2, RNASE6, RNF150, RNF180, ROBO2, ROBO3, ROMO1, RPL27A, RPS6KA6, RSPO3, RTN1, RUBCNL, RUNX3, SALL1, SAMHD1, SAMSN1, SAMTOR, SASH3, SATB2, SCAPER, SCFD2, SCG5, SCML1, SCN1B, SCN2B, SCN4B, SCUBE2, SCUBE3, SEC31B, SECTM1, SELP, SERPINB2, SERPINF1, SETBP1, SFRP2, SFRP4, SGPP2, SH3BGR, SH3BGRL3, SH3TC1, SHCBP1, SHPRH, SHQ1, SIGLEC1, SIGLEC10, SIMC1, SIRPB1, SIX2, SLAMF7, SLAMF8, SLC12A8, SLC16A6, SLC20A2, SLC22A15, SLC25A34, SLC29A3, SLC2A13, SLC2A6, SLC31A2, SLC35F4, SLC38A1, SLC43A3, SLC61A1, SLC6A16, SLC6A4, SLC9A2, SLITRK2, SLITRK4, SMAD5, SMC3, SMOC2, SNAPC1, SNX16, SORCS2, SP4, SPARCL1, SPATA33, SPIC, SPMIP4, SPRYD7, SPSB2, SPTY2D1, SRFBP1, SRM, SRPX2, SS18L1, SSB, ST3GAL5, STAB1, STAMBPL1, STEAP4, STMN3, STON2, SUPT16H, SYK, SYT1, SYTL4, TACSTD2, TAF10, TAF3, TAGLN, TASL, TASP1, TBC1D10C, TBXAS1, TCEAL2, TCIRG1, TDO2, TENM4, TENT5B, TESC, TGFB1I1, TGFB3, TGFBI, THBS2, THEMIS2, THOP1, THSD7A, TIGD4, TIGD7, TIMD4, TIPE2, TLR1, TLR2, TLR8, TMC8, TMED3, TMED4, TMEM119, TMEM125, TMEM130, TMEM138, TMEM154, TMEM158, TMEM161B, TMEM17, TMEM170A, TMEM200C, TMEM231, TMEM38B, TMEM71, TNF, TNFAIP8, TNFRSF17, TNFRSF1B, TNFSF13B, TNFSF15, TNKS2, TNNI1, TOB1, TOGARAM1, TOGARAM2, TOP1, TOP6BL, TOPBP1, TOPORS, TPM1, TPPP2, TRAF3IP3, TREM1, TRIM39, TRIM54, TRNP1, TRPM4, TSHZ1, TSLIG3C, TSLP, TSPAN15, TSPYL5, TTC32, TTC33, TTC39A, TTC8, TTLL12, TUBB2B, TUBE1, TUBG1, TXNDC16, TXNIP, TYMP, TYROBP, UACA, UBXN2A, UCP2, USP2, VAMP8, VAV1, VCAN, VIP, VNN2, VSIG4, VTCN1, WBP2NL, WDSUB1, WFDC2, WIF1, WNT5A, XKR4, YARS1, YDJC, ZBED2, ZBED6, ZBTB1, ZBTB25, ZFP2, ZFP3, ZFP30, ZFR, ZNF124, ZNF233, ZNF235, ZNF256, ZNF365, ZNF404, ZNF469, ZNF470, ZNF506, ZNF518B, ZNF521, ZNF566, ZNF570, ZNF597, ZNF670, ZNF677, ZNF700, ZNF727, ZNF827, ZUP1
Column: Table1.XLSX-genelist-Genes_in_different_modules
Caption: Click here for additional data file

Genes (1102): A1CF, ABAT, ABCB1, ABCC2, ABCC6, ABCG2, ABHD14B, ABHD17C, ABHD18, ABHD6, ABLIM3, ACAA1, ACAD8, ACADL, ACADM, ACADSB, ACAT1, ACE2, ACKR3, ACMSD, ACO1, ACOT12, ACOT13, ACOT4, ACOT7, ACOX2, ACP5, ACSF2, ACSM3, ACSM5, ACSS3, ACTR3C, ACY3, ADAMTS19, ADAT1, ADCY3, ADCY7, ADGRE5, ADGRL2, ADGRL4, ADH6, ADI1, ADIRF, ADRB2, ADRM1, ADSS1, ADTRP, AFM, AGMAT, AGT, AGXT2, AHCY, AHRR, AIFM1, AK1, AK4, AK5, AKNA, AKR1A1, AKR1C3, AKR7A3, ALB, ALDH1A1, ALDH1A2, ALDH1B1, ALDH1L1, ALDH2, ALDH3A2, ALDH4A1, ALDH6A1, ALDH8A1, ALDOB, ALKAL2, ALPK3, AMBP, AMDHD1, AMT, ANGPTL3, ANK2, ANK3, ANKDD1A, ANKRD50, ANKS4B, ANO3, ANPEP, ANXA1, ANXA13, ANXA2R, ANXA9, AOC1, AP1M2, APELA, APOBEC3F, APOC3, APOE, APOH, APOL1, APOM, AQP11, ARHGAP24, ARHGEF6, ARL4C, ARMCX5-GPRASP2, ARSF, ARSL, ASB13, ASB15, ASNS, ASPA, ASRGL1, ASS1, ATAD2B, ATP13A1, ATP1A2, ATP1B1, ATP23, ATP5MC2, ATP6V0A4, ATP6V0D2, ATP6V0E2, ATP6V1B1, ATP6V1C2, ATP6V1G2, ATP6V1G3, ATP8A2, AUH, AZGP1, B3GNT7, BBOX1, BCHE, BDH2, BEND5, BHMT, BHMT2, BICC1, BKGD, BNC2, BPHL, BRPF1, BTNL9, C12orf43, C12orf75, C16orf95, C1orf198, C1orf210, C1orf50, C2orf42, C2orf92, C6orf52, C8orf48, CA12, CA2, CA4, CABCOCO1, CACHD1, CALB1, CALML3, CALML4, CAMK2N1, CAPN3, CASP4, CAV1, CCDC137, CCDC160, CCDC163, CCDC198, CCDC32, CCL5, CCNB2, CCRL2, CCT6B, CD160, CD247, CD248, CD99, CDC42EP5, CDH1, CDH16, CDH6, CDHR5, CDK7, CEL, CENPQ, CEP83, CFAP263, CFI, CGN, CH25H, CHAC2, CHDH, CHL1, CHN1, CHPF2, CHST13, CIDEB, CISH, CKMT2, CLCN5, CLCNKB, CLDN10, CLDN2, CLDN8, CLEC11A, CLGN, CLHC1, CLIP2, CLNK, CLRN3, CLTRN, CLYBL, CMBL, CNDP1, COBLL1, COLEC11, COLGALT2, COQ9, CPNE6, CR2, CRIP1, CRYL1, CRYM, CRYZ, CSGALNACT1, CSPG4, CST7, CTSH, CTSK, CTSW, CTSZ, CTXN3, CUBN, CWH43, CXCL14, CYBC1, CYFIP2, CYP17A1, CYP24A1, CYP27C1, CYP2B6, CYP2J2, CYP3A5, CYP3A7, CYP46A1, CYP4A11, CYP4F2, CYP4X1, CYP8B1, CYS1, DAAM2, DAO, DCDC2, DCXR, DDAH1, DDB2, DDC, DDX25, DEFB1, DEPDC7, DGCR8, DHDH, DHRS11, DHTKD1, DIAPH2, DIO1, DIP2C, DKK2, DKK3, DMGDH, DMRT2, DNAJC12, DNAJC22, DNASE1L1, DNER, DNPH1, DOCK3, DPEP1, DPP4, DPY19L2, DPY19L3, DPYS, DRAP1, DRD4, DTWD2, DUS3L, DUSP9, EAF2, EBP, ECHDC3, ECHS1, ECI2, ECM1, EDNRB, EEF1AKMT3, EFHB, EGF, EGFL6, EHD4, EHHADH, EIF1AY, EIF5A2, ELMOD1, EMX2, ENAH, ENOSF1, ENPP3, ENPP6, ENTPD5, ENTREP1, EPB41L3, EPCAM, EPHX2, ERICH4, ERICH5, ESPL1, ESRRG, ETFDH, ETNK2, ETNPPL, EVA1A, EVA1B, F11, F2RL1, F5, F8, FABP1, FABP3, FABP4, FAH, FAHD1, FAM149A, FAM151A, FAM161B, FAM184B, FAM228A, FAM241A, FAM3B, FAR2, FBLN7, FBP1, FBXO15, FBXO2, FCAMR, FCMR, FDX1, FERMT3, FGF13, FGF7, FGFBP2, FGFBP3, FGFR2, FHIT, FHL2, FHL5, FHOD1, FHOD3, FKBP11, FKBP1B, FLNA, FLVCR2, FMO1, FMO3, FMO4, FMO5, FOLH1, FOLR1, FOXE3, FOXQ1, FREM2, FRK, FRMD6, FTCD, FTL, FUT1, FUT3, G6PC1, GAL3ST1, GALM, GALNS, GALNT14, GATA5, GATM, GBA3, GCHFR, GCLC, GCNT2, GDA, GDPD3, GFOD1, GGACT, GGH, GGT6, GGTLC1, GIPC2, GJA4, GJB1, GJB2, GK, GLB1L2, GLDC, GLIS1, GLRX, GLS, GLYAT, GLYATL1, GMPPB, GNB4, GNLY, GNPDA1, GOLT1A, GOT1, GPAT3, GPC4, GPC6, GPD1, GPHN, GPM6B, GPN2, GPR137B, GPR160, GPR4, GPT2, GPX3, GRAMD1B, GRAMD1C, GRB14, GRTP1, GSDME, GSTA1, GSTA3, GSTM4, GZMA, GZMB, GZMH, H2BC12, H2BC5, HACD1, HADH, HAO2, HCN3, HDDC2, HDHD3, HECW2, HENMT1, HEPACAM2, HERC5, HFM1, HGD, HIBCH, HK1, HLF, HMGCS2, HNF4A, HNF4G, HNRNPU, HOGA1, HOMEZ, HOOK1, HOPX, HOXA13, HOXD8, HPD, HPN, HRG, HS6ST2, HSD11B1, HSD11B2, HSD17B14, HSPA4L, HSPB2, HYAL1, IDH1, IDNK, IGDCC4, IGFL1, IGSF11, IL17RB, IL2RB, IMPA2, INMT, INTS12, INVS, ISYNA1, ITGA10, ITGA5, ITGB6, ITIH3, ITLN1, IYD, KBTBD8, KCNB1, KCNJ1, KCNJ10, KCNJ15, KCNJ16, KCNJ3, KCNK15, KCNK3, KCNK5, KCNS3, KDELR3, KDM5D, KHK, KIAA1958, KIF16B, KL, KLHDC7A, KLHL5, KLK1, KLKB1, KLRB1, KLRD1, KLRF1, KMO, KNG1, KYNU, LACTB2, LAMA4, LAMB1, LARS2, LAT, LDHC, LDHD, LEAP2, LETMD1, LGALS1, LGALS2, LGMN, LHFPL6, LIAS, LIN7A, LINGO2, LIPC, LMO3, LNX1, LOXL1, LRIG3, LRP1B, LRP2, LRP2BP, LRRC19, LRRC23, LRRC32, LRRC34, LRRC37A3, LRRC49, LRRC8D, LRRN3, LRRN4CL, LRRTM1, LTF, LY75, LYG1, LYPD5, LYPLAL1, M6PR, MAB21L4, MACF1, MACROD1, MAOB, MAP1B, MAP3K5, MAP4K1, MAP7, MAP7D1, MAP7D2, MARVELD3, MATCAP1, MATN2, MATN3, MCCC1, MCOLN3, MELTF, MET, METTL1, METTL18, METTL22, MGAM, MGARP, MGAT4A, MGP, MGST1, MICA, MICAL2, MICALL1, MICALL2, MICU1, MID1, MINAR1, MIOS, MIOX, MIPEP, MITD1, MLLT11, MMD, MORN2, MRLN, MRO, MSH3, MSRA, MSRB1, MST1, MT1F, MT1G, MT1HL1, MTHFD1L, MTTP, MUC13, MUC15, MUC20, MYH11, MYLK3, MYO5B, MYOF, MYZAP, NAGS, NAP1L3, NAPSA, NARF, NAT8, NCCRP1, NECAB2, NEXN, NFS1, NHERF1, NIBAN1, NICOL1, NINJ2, NINL, NIPA1, NIPSNAP3A, NIPSNAP3B, NIT2, NKG7, NME5, NME7, NMT2, NOX4, NPL, NPTX2, NQO2, NR1H4, NR1I3, NRSN1, NSUN7, NT5DC2, NT5E, NTNG2, NUDT11, NUDT12, NXPH2, OCIAD2, OGDHL, OLFML2B, OMA1, OMD, OR7D2, ORC6, OSMR, OTOGL, P2RY8, P4HA1, PABPC4L, PAH, PALD1, PALM3, PANK1, PAPLN, PAQR5, PBLD, PBX4, PCARE, PCCA, PCCB, PCDH9, PCDHAC1, PCDHB10, PCDHB14, PCDHB16, PCDHB6, PCK1, PCK2, PCP4, PCSK1N, PCSK5, PDE7A, PDE9A, PDGFRB, PDLIM4, PDZK1IP1, PDZRN3, PECR, PEPD, PFN1, PGBD1, PGCKA1, PGLS, PGM1, PGM2L1, PGP, PHGDH, PHYH, PHYHD1, PHYHIPL, PIEZO1, PIGR, PIGW, PIP4P2, PIP5K1B, PIPOX, PITPNM3, PKHD1L1, PKIB, PKLR, PKNOX2, PLA2G12B, PLA2G15, PLA2G4A, PLAAT2, PLAC9, PLAU, PLCB1, PLCD4, PLD3, PLD5, PLEKHA7, PLEKHG1, PLEKHM3, PLG, PLN, PLPP4, PLPPR1, PLS1, PM20D1, PMP22, PNP, PNPLA3, PNPLA4, POPDC2, PORCN, POU2AF3, PPARGC1A, PPP1R14A, PPP1R16A, PPP1R16B, PPP1R18, PPP1R1A, PPP1R3C, PPP2R5E, PRAP1, PRF1, PRKAG1, PRKCZ, PRKD3, PRLR, PRMT9, PROC, PRODH, PRODH2, PROZ, PRPF39, PRR15, PRR5, PRSS3, PRXL2A, PSAT1, PSPH, PTER, PTGER2, PTGFRN, PTGR1, PTPN7, PVALB, PWWP3B, PXMP2, PXYLP1, QDPR, QPRT, RAB11FIP3, RAB17, RAB25, RAB29, RAB31, RAB3IP, RAD51AP1, RALYL, RAP1GAP, RAPGEF5, RASL12, RASSF10, RBKS, RBM24, RBM47, RBP1, RBP5, RDH12, REEP6, REN, RERGL, RETSAT, RFLNB, RGN, RGP1, RGS16, RGS17, RGS4, RHBDD3, RHBG, RHCG, RHPN2, RIDA, RIIAD1, RIPK4, RIPPLY3, RMND1, RND1, RNF128, RNF152, RNF157, RNF183, RNF212B, RORC, RPL10, RPL22L1, RRAGD, RRP7A, RSPH1, RSRP1, RTKN, RTN2, RTTN, RUNDC3B, S100A10, S100A4, SACK1D, SACS, SAMD3, SAT2, SCIN, SCNN1A, SCNN1G, SDC1, SELENBP1, SELENOM, SEMA4D, SERP2, SERPINA5, SERPINA6, SERPINF2, SFTPD, SFXN1, SFXN2, SGIP1, SGK2, SGO2, SH2D1B, SH3GL2, SH3YL1, SHANK2, SHC2, SHC4, SHISA2, SHMT1, SHROOM4, SIM1, SIPA1, SKAP1, SKIDA1, SLA, SLC10A2, SLC10A3, SLC12A1, SLC12A3, SLC13A1, SLC13A2, SLC13A3, SLC16A10, SLC16A4, SLC16A7, SLC16A9, SLC17A1, SLC17A3, SLC1A1, SLC22A11, SLC22A12, SLC22A13, SLC22A2, SLC22A4, SLC22A5, SLC22A6, SLC22A7, SLC22A8, SLC23A1, SLC23A3, SLC25A10, SLC25A13, SLC26A7, SLC26A9, SLC27A2, SLC27A3, SLC28A1, SLC28A2, SLC2A2, SLC2A5, SLC30A2, SLC34A1, SLC35F2, SLC35G2, SLC37A4, SLC38A11, SLC38A6, SLC39A4, SLC39A5, SLC3A1, SLC44A3, SLC45A1, SLC47A1, SLC47A2, SLC4A1, SLC4A4, SLC51A, SLC51B, SLC5A10, SLC5A11, SLC5A12, SLC5A2, SLC5A9, SLC60A1, SLC67A1, SLC6A12, SLC6A13, SLC6A19, SLC6A2, SLC7A7, SLC7A9, SLC9D1, SLCO4C1, SLIT2, SMAGP, SMARCD3, SMIM19, SMIM24, SMPDL3A, SMTNL2, SNX25, SNX30, SORCS1, SOWAHA, SOX7, SP140L, SPAG1, SPAG5, SPATA17, SPESP1, SPIN4, SPINK1, SPON2, SPP1, SPRYD4, SPTLC3, SPTSSB, SPX, SQLE, ST18, STAP1, STARD4, STAT4, STEAP1, STEAP2, STK32B, STN1, STS, SUCLG1, SUCLG2, SUGCT, SULF2, SULT1C2, SUPT3H, SUSD1, SUSD2, SUSD3, SUSD5, SVBP, SYNDIG1, SYNE3, SYNE4, SYPL2, SYT13, SYT2, TACC1, TAGLN3, TBXA2R, TCN2, TDRD7, TEFM, TEX30, TFAP2A, TFAP2B, TFB2M, TFCP2L1, TFEC, THAP10, THBD, THBS3, THY1, TIMP1, TINAG, TLN2, TLNRD1, TM4SF1, TM4SF5, TM7SF2, TMED6, TMEFF2, TMEM106A, TMEM139, TMEM174, TMEM176A, TMEM176B, TMEM181, TMEM192, TMEM213, TMEM232, TMEM252, TMEM255B, TMEM37, TMEM45A, TMEM52B, TMOD1, TMPRSS2, TMT1A, TMT1B, TOX3, TPD52L1, TPM4, TREH, TRHDE, TRIM59, TRIM63, TRIM65, TSC2, TSPAN1, TSPAN12, TSPAN17, TSPAN5, TSPO, TST, TTC13, TTC36, TTC38, TTLL6, TUBA1A, TUBAL3, TUBB6, TYRP1, UBE2QL1, UCHL1, UGT1A6, UGT2A3, UGT3A1, UMOD, UPB1, UPK1B, UPP2, USH1C, USP9Y, UTP20, UTP4, VAV3, VCPKMT, VDR, VEPH1, VIL1, VILL, VNN1, WASHC2C, WDR72, WFDC1, WFS1, WLS, WNK4, WNT3, WRN, WSCD2, WWC1, XPNPEP2, YARS2, YWHAH, ZCCHC24, ZDBF2, ZGPAT, ZMYND12, ZNF18, ZNF283, ZNF302, ZNF334, ZNF449, ZNF526, ZNF583, ZNF770, ZNF789, ZYG11A, ZYX
Column: Table1.XLSX-genelist-Unnamed_1
Caption: Click here for additional data file

Genes (1348): ABCA1, ABCB6, ABCC10, ABCG1, ABHD12B, ABHD14A, ACCS, ACKR2, ACP2, ACP3, ACP6, ACTMAP, ACYP1, ADAMTS1, ADAMTS5, ADCY1, ADCY4, ADCYAP1, ADGRG6, ADGRG7, ADM, ADRB1, AFAP1, AGA, AGBL3, AGO3, AJAP1, AKAP12, AKAP19, ALG1, ALG3, ALG6, ALOX5AP, AMPH, AMY2B, ANGPTL4, ANKRD33B, ANKRD37, ANKRD49, ANKRD55, ANKRD65, ANKS1A, ANKZF1, ANTXR1, ANXA6, APLNR, APOBEC3G, APOD, APOL3, APOLD1, AQP2, AQP9, ARAP2, ARC, AREG, ARG1, ARG2, ARHGAP42, ARHGEF26, ARID5B, ARL13B, ARMC9, ARMCX5, ARPC1A, ARR3, ARRDC2, ARRDC3, ARRDC4, ART4, ASAP3, ASPSCR1, ATF3, ATG16L2, ATG4C, ATL1, ATL2, ATOH8, ATP10D, ATP13A3, AURKA, AURKC, AVPI1, B3GALT2, B3GNT2, BAG2, BAG3, BAIAP2, BAMBI, BATF, BATF2, BAZ1A, BBS5, BCDIN3D, BCL10, BCL3, BDKRB2, BEGAIN, BEST4, BEX1, BEX2, BHLHE40, BIRC3, BMAL1, BMF, BMP4, BMPER, BNC1, BOLA1, BORA, BRD3OS, BTBD8, BTG2, BTG3, BUB1B, C11orf96, C14orf132, C16orf89, C17orf100, C1GALT1C1L, C1QL1, C1QTNF3, C1QTNF7, C2CD4A, C2orf76, C3orf18, C4orf36, C4orf46, C6, CA8, CAB39L, CACNB3, CADM1, CALHM2, CALHM5, CARD16, CARD6, CASP10, CASTOR1, CATSPER2, CATSPER3, CAVIN2, CBLB, CCAR2, CCDC152, CCDC167, CCDC30, CCDC38, CCDC51, CCDC69, CCDC87, CCDC88C, CCL2, CCL20, CCL28, CCN1, CCN6, CCNB1, CCNL1, CD274, CD58, CD69, CD83, CD9, CDA, CDC37L1, CDC42EP4, CDCA7, CDH10, CDK5, CDKN1A, CDKN2AIP, CDKN2C, CDPF1, CDRT15L2, CDS1, CEBPA, CEBPB, CEBPD, CECR2, CEMIP2, CENATAC, CEP192, CEP76, CETP, CFAP126, CFAP157, CFAP20, CFAP210, CFAP300, CFAP45, CFAP90, CFHR2, CGAS, CHD1, CHGB, CHI3L1, CHIC2, CHMP4C, CHODL, CHORDC1, CHST1, CHST2, CHSY1, CIAPIN1, CIART, CIDEC, CINP, CIPC, CKB, CKS2, CLCF1, CLDN1, CLDN14, CLDN16, CLDN3, CLDN4, CLEC14A, CLEC1A, CLEC2B, CLEC3B, CLEC4E, CLK2, CLK3, CMKLR1, CMTM2, CMTM8, CMYA5, CNGB3, CNKSR3, CNN3, CNST, CNTN1, CNTN3, COL15A1, COL28A1, COQ3, CORO2A, CPEB1, CPED1, CPM, CPNE2, CPNE4, CPS1, CPT1C, CRABP1, CRACD, CRACDL, CREM, CRISPLD2, CRLF3, CRY1, CRYAB, CRYGS, CSMD2, CSRNP1, CSTF2T, CTH, CTNNA3, CTNS, CTSC, CX3CL1, CXCL1, CXCL10, CXCL11, CXCL12, CXCL16, CXCL2, CXCL3, CXCL8, CXCR2, CYB561A3, CYB561D1, CYB5R2, CYBRD1, CYP1B1, CYP26B1, CYP27B1, CYP4F11, CYP4V2, CYP51A1, CYP7B1, CYTIP, CYYR1, DARS2, DBR1, DCK, DCP1B, DCPS, DCUN1D3, DDIT3, DDIT4, DDX3X, DDX56, DDX60L, DEDD2, DEMA1, DENND2A, DEPP1, DEPTOR, DFFB, DHCR7, DHRS13, DHRS3, DIO3, DIPK1A, DIS3L, DKK1, DLG5, DLGAP5, DMD, DNAJA1, DNAJA4, DNAJB1, DNAJB4, DNALI1, DNMBP, DNMT3B, DOCK5, DOHH, DONSON, DORIP1, DPEP2, DPF2, DRAM1, DTX4, DTYMK, DUSP1, DUSP10, DUSP2, DUSP4, DUSP5, DUSP6, DUSP8, DYM, DZIP1, ECSCR, ECT2, EDN1, EDNRA, EEF1E1, EFCAB7, EFNA4, EFNB2, EGFL7, EGFLAM, EGR1, EGR2, EGR3, EID3, ELF3, ELL2, ELMO1, ELOVL4, ELOVL7, ELP4, ENC1, ENDOU, ENGASE, ENO3, EOGT, EPHA2, EPN3, EPOP, EPPK1, ERAP1, ERAP2, ERBB4, ERC2, ERP27, ERRFI1, ERVMER34-1, ESM1, ESRP2, ETAA1, EVA1C, EXOSC5, EXTL2, F13A1, FADS1, FADS2, FAM107A, FAM107B, FAM110A, FAM110B, FAM110C, FAM135A, FAM13C, FAM171A1, FAM185A, FAM199X, FAM209A, FAM217B, FARS2, FASTKD3, FBN2, FBXO21, FBXO32, FBXO33, FCGBP, FCGR3B, FCRLB, FDXR, FEM1C, FGB, FGG, FGL2, FIBIN, FILIP1, FJX1, FKBP5, FLNB, FLRT3, FLVCR1, FOLR3, FOS, FOSB, FOSL1, FOSL2, FOXO3, FOXRED1, FPR1, FSAF1, FSCN1, FUNDC1, FXYD1, FXYD6, FZD4, GAB3, GADD45B, GADD45G, GALNT6, GAN, GAREM1, GATA3, GATA6, GBP1, GBP2, GC, GCH1, GDF15, GDPD5, GEMIN2, GEN1, GFPT2, GIMAP1, GIMAP4, GIN1, GINS1, GJA5, GLA, GLCE, GLMN, GLMP, GLRX2, GLUL, GMFG, GNG11, GNG2, GNL3, GOLGA8A, GORAB, GPATCH2, GPC3, GPIHBP1, GPR146, GPR161, GPR176, GPR3, GPR63, GPRC5B, GPX7, GRAMD2B, GRIP2, GRK3, GSTO2, GTF2H4, GTF2IRD1, GUCY1A2, GUCY1B1, GUF1, GUSB, H1-0, H1-4, H2AC8, H2BC21, H3C11, H4C4, HAO1, HAUS1, HBB, HBEGF, HES1, HEXIM2, HEY1, HEY2, HHEX, HIF3A, HLA-DMB, HLA-DRA, HLX, HMGXB3, HMMR, HNF1B, HOMER1, HOXA1, HOXA11, HOXA2, HOXA4, HOXB2, HOXB5, HOXB6, HOXB7, HOXC9, HOXD10, HRCT1, HS3ST3A1, HSBP1L1, HSD17B2, HSP90AB1, HSPA12B, HSPA1A, HSPA1B, HSPA1L, HSPA2, HSPA6, HSPB8, HSPH1, HTR2B, HVCN1, HYKK, ICAM1, ICAM4, ID2, ID3, ID4, IDH2, IDI1, IER2, IER3, IER5, IFNG, IFRD1, IFRD2, IGFBP1, IGFBPL1, IL15, IL18R1, IL18RAP, IL1R2, IL33R, IL3RA, IL4R, IL6, IL6R, IL7, INCENP, ING1, ING2, INHBB, INKA1, INSIG1, INTS13, INTS6, IP6K2, IP6K3, IQCB1, IRAK3, IRF2BP2, IRF9, IRS1, IRS2, IRX2, ISG20L2, ISM1, ITGBL1, ITIH5, ITM2A, ITM2C, ITPRIP, JADE1, JMJD6, JOSD1, JPH1, JUN, JUNB, JUND, KANK4, KATNAL2, KBTBD3, KBTBD7, KCNA4, KCNA5, KCNIP1, KCNJ12, KCNJ2, KCNK6, KCNMB4, KDM2A, KDM6B, KDR, KHDC1, KIAA0753, KIAA1549, KIF11, KIF20A, KIF23, KIF26A, KIF3A, KIF4A, KLF10, KLF15, KLF2, KLF4, KLF5, KLF6, KLF9, KLHL14, KLHL15, KLHL29, KLHL3, KLK5, KLK6, KNOP1, KNSTRN, KRABD1, KRABD2, KRABD4, KRT23, LASP1NB, LCA5, LCA5L, LEFTY1, LEO1, LEPR, LGALS3, LHFPL2, LIF, LIMS2, LIN7B, LIN9, LINGO1, LIPT1, LIX1, LMO2, LNP1, LNX2, LOC728392, LONRF1, LONRF2, LONRF3, LPAR6, LPIN1, LRIF1, LRP11, LRP4, LRRC17, LRRC2, LRRC37B, LRRC55, LRRC66, LRRC70, LRRTM2, LY6G5B, LYL1, MAB21L1, MACC1, MACIR, MAD2L1BP, MAFF, MAGI3, MAK, MAK16, MAL, MAMDC2, MAMLD1, MAP2K3, MAPK6, MARVELD1, MASTL, MB21D2, MBLAC1, MBOAT1, MCL1, MCM2, MED27, MEFV, MEPCE, METTL21A, MFSD6, MIA2, MID1IP1, MIDEAS, MIDN, MLF1, MMACHC, MOB3B, MOCOS, MRC2, MRPL50, MSR1, MSX1, MT1M, MT1X, MT2A, MT4, MTCL1, MTERF1, MTFP1, MTHFD2, MTUS1, MYC, MYH8, MYL5, MYLK4, MYOM2, N4BP2, NAB2, NABP1, NABP2, NAF1, NAGK, NAMPT, NAPEPLD, NATD1, NCALD, NCEH1, NCOA7, NCOR2, NDUFB7, NEDD9, NELFB, NET1, NFE2L3, NFIL3, NFKBIA, NFKBIE, NFKBIZ, NID2, NLGN4Y, NME1, NME6, NOC4L, NOCT, NOP16, NPHP1, NPR3, NPTXR, NPY1R, NPY5R, NR0B2, NR1H3, NR4A1, NR4A2, NR4A3, NRARP, NREP, NRM, NRN1, NRROS, NRXN3, NSG1, NT5C3A, NTAQ1, NTHL1, NUAK2, NUDCD1, NUDT1, NUDT10, NUDT2, NUP155, NUP58, NUP93, NUPR1, NUSAP1, NVL, NXT1, NYNRIN, OASL, ODAD3, ODC1, OLA1, OLIG1, OR51E1, OSGEP, OSGEPL1, OSGIN2, OSR2, OSTC, OXCT1, P2RY2, PACC1, PALMD, PANK4, PAPSS2, PARS2, PCDH10, PCDH20, PCDHB8, PCED1B, PCSK1, PDAP1, PDCD2L, PDE10A, PDE4B, PDE4D, PDE4DIP, PDGFA, PDGFRL, PDK4, PDLIM3, PDPR, PEBP4, PEG10, PELI1, PELI2, PER1, PER2, PER3, PEX6, PFAS, PFKFB3, PFKP, PGBD4, PGM5, PHACTR3, PHF13, PHLDA1, PI4KA, PIERCE2, PIGA, PIK3IP1, PIK3R1, PIM1, PIN4, PISD, PJVK, PKDCC, PLA2G10, PLAAT4, PLAG1, PLAGL2, PLBD1, PLEK2, PLEKHA6, PLEKHO1, PLGRKT, PLIN2, PLK2, PLLP, PLPP6, PLTP, PMAIP1, PMM2, PNMA8A, POLA2, PON1, POP1, POU2AF1, PPA1, PPARG, PPIC, PPIL4, PPL, PPM1D, PPM1F, PPP1R10, PPP1R14C, PPP1R15A, PPP1R15B, PPP1R17, PPP1R36, PPP2R1B, PPP2R2B, PPTC7, PRAF2, PRAG1, PRC1, PRDM1, PRELID2, PRIM1, PROK2, PROSER2, PROSER3, PROX1, PRPF19, PRPF38B, PRPH2, PRR15L, PRR16, PRXL2C, PSCA, PSMG1, PTCHD1, PTCHD4, PTGDS, PTGER3, PTGER4, PTGR2, PTGS1, PTP4A1, PTPN1, PTPN13, PTTG1, PUS3, PUS7, PYROXD2, QPCT, QTRT1, QTRT2, RAB20, RAB38, RAB39B, RAG1, RANBP3L, RASD1, RASGRF2, RASGRP3, RASL11A, RASL11B, RASSF9, RAVER2, RBBP8, RBFOX1, RBM11, RBM15, RBM43, RBM4B, RBMXL1, RBP4, RBP7, RCAN1, RCAN2, RCC2, RDH10, REL, RELN, REXO4, RFTN2, RFX2, RGCC, RGS1, RGS10, RGS2, RHOB, RHOBTB1, RHOBTB2, RHOU, RIMBP2, RIPOR2, RND3, RNF125, RNF186, RNF43, RP2, RP9, RPF2, RPGR, RPH3AL, RPL7L1, RPP25L, RPS6KB1, RPS6KC1, RPUSD3, RRAGB, RRM2, RRP8, RSAD2, RTN4RL1, RTP4, RUNX1T1, S100A12, S100A2, S100A8, S100A9, S100P, S1PR3, SAFB2, SAMD1, SAMD13, SASH1, SASS6, SBSPON, SCGB1D2, SCLT1, SCO1, SDC4, SDF2L1, SDHAF4, SDR39U1, SELE, SELL, SEMA4G, SEMA6A, SERHL2, SERPINB9, SERPINE1, SERPINE2, SERTAD1, SERTM1, SF3A2, SFMBT2, SFRP1, SFT2D2, SFTA2, SFXN3, SHFL, SHISAL1, SIAH2, SIDT2, SIGIRR, SIGLEC16, SIK2, SIPA1L2, SIRT1, SLBP, SLC10A1, SLC13A4, SLC15A3, SLC16A14, SLC19A2, SLC24A3, SLC25A18, SLC25A20, SLC25A25, SLC25A32, SLC26A11, SLC2A10, SLC2A3, SLC2A9, SLC30A1, SLC3A2, SLC40A1, SLC4A11, SLC5A6, SLC6A9, SLC7A13, SLC7A2, SLF1, SLFN12, SLIT3, SLPI, SLX4IP, SMAD7, SMAD9, SMAP2, SMCO4, SMIM3, SMYD4, SNAI2, SNAPC5, SNCAIP, SNORC, SNRPA, SOCS2, SOCS3, SOCS5, SOD2, SOD3, SOSTDC1, SOWAHC, SOX17, SOX18, SOX4, SOX9, SPAAR, SPATA18, SPATA20, SPATA2L, SPC25, SPDL1, SPDYE1, SPINK5, SPRY1, SPRY2, SPRY4, SPSB1, SRD5A3, SRGN, SSPN, SST, SSUH2, ST6GALNAC2, ST8SIA1, STAP2, STARD13, STARD5, STARD8, STEAP3, STIP1, STK33, STOML1, STOX2, STPG1, STYXL1, SUCNR1, SUSD4, SV2A, SYBU, SYNC, SYT17, SYT4, SYT9, SYTL2, TAB1, TAC1, TACR3, TADA1, TAF1A, TAF1D, TAL1, TAMALIN, TBC1D8, TBC1D8B, TBCCD1, TBPL1, TBX21, TBX3, TCF15, TCF19, TCFL5, TCIM, TDRD10, TENT5C, TESK2, TET2, TEX14, TFPI2, TFRC, TGFB2, TGIF1, THAP2, THAP8, THBS1, THEM5, THNSL2, TIAM1, TIFA, TIGD1, TIMM17B, TIPARP, TLCD3A, TLE1, TLE5, TLR3, TLR5, TMBIM1, TMCO6, TMEM100, TMEM131L, TMEM140, TMEM171, TMEM178B, TMEM200B, TMEM223, TMEM267, TMEM31, TMEM39B, TMEM88, TMEM97, TMIE, TMOD2, TMOD4, TNFAIP3, TNFRSF10D, TNFRSF19, TNFRSF4, TNFSF10, TNFSF12, TNIK, TOB2, TOMM40L, TPK1, TPPP3, TPRKB, TRAM1L1, TRAPPC1, TRIB1, TRIL, TRIM21, TRIM35, TRIM55, TRMT13, TRMT61B, TRPC6, TRPV1, TSC22D2, TSC22D3, TSPAN13, TSPAN18, TSPAN8, TTC39B, TTF2, TTLL1, TTYH3, TUBB4A, TUBGCP4, TUFT1, TXNRD2, TXNRD3, U2AF1L4, UAP1, UBD, UBE2D1, UBE3D, UGCG, UGT8, UNC80, UNG, UPP1, USP10, USP43, USP46, USP54, USP6NL, USPL1, VARS2, VAT1L, VCAM1, VEGFC, VHL, VLDLR, VMO1, VMP1, VPS33A, VPS33B, WASF1, WDPCP, WDR12, WDR18, WDR47, WDR70, WEE1, WNT8B, XAF1, XAGE2, XIRP1, XK, XKR6, ZBED3, ZBED8, ZBTB16, ZBTB21, ZBTB3, ZBTB5, ZBTB8A, ZC3H10, ZC3H12A, ZC3H12C, ZCCHC9, ZDHHC11, ZDHHC13, ZDHHC4, ZFAND2A, ZFAND5, ZFHX2, ZFP14, ZFP36, ZFP82, ZFPM2, ZG16B, ZKSCAN4, ZMAT5, ZMYND8, ZNF112, ZNF114, ZNF133, ZNF14, ZNF16, ZNF165, ZNF184, ZNF185, ZNF189, ZNF208, ZNF211, ZNF217, ZNF222, ZNF223, ZNF225, ZNF230, ZNF239, ZNF250, ZNF253, ZNF280C, ZNF285, ZNF287, ZNF30, ZNF331, ZNF34, ZNF350, ZNF367, ZNF385B, ZNF398, ZNF415, ZNF418, ZNF44, ZNF441, ZNF442, ZNF501, ZNF514, ZNF516, ZNF528, ZNF536, ZNF552, ZNF557, ZNF565, ZNF57, ZNF572, ZNF573, ZNF586, ZNF587B, ZNF599, ZNF600, ZNF610, ZNF624, ZNF628, ZNF630, ZNF660, ZNF662, ZNF665, ZNF669, ZNF671, ZNF69, ZNF691, ZNF70, ZNF701, ZNF763, ZNF766, ZNF776, ZNF782, ZNF784, ZNF786, ZNF792, ZNF8, ZNF804A, ZNF823, ZNF83, ZNF835, ZNF846, ZNF85, ZNF879, ZNF880, ZNF891, ZNRF1, ZRSR2, ZSCAN16, ZSCAN21, ZSCAN22, ZSWIM6
Column: Table1.XLSX-genelist-Unnamed_2
Caption: Click here for additional data file

Paper: PMC9117719 (part 1 of 2)
